Source: Rummagene, which extracts columns of genes from supplementary tables. Genes are given as human symbols even where the study used another organism, and not in the table's order.

Genes (16): SYDE1, SIGLEC6, GPT2, BHLHE40, SH3PXD2A, SASH1, PPP1R12C, RDH13, ARHGAP45, NDRG1, BCL6, LEP, NECTIN4, KRT19, HK2, CEBPA
Column: AN20758251-21-071.nxml--Gene
Caption: **Table 5**  Differentially expressed genes identified in this study whose association with preeclampsia has been previously shown in studies focused on the placental tissue transcriptomeLEP0.036*1.35 × 10-90.0020< 0.0001< 0.05< 0.01*BCL60.00243.58 × 10-5SIGLEC60.0010.019RDH13NDRG11.12 × 10-5BHLHE402.18 × 10-5KRT191.59 × 10-5GPT2PPP1R12CCEBPAHK2HMHA1PVRL4SASH1SH3PXD2ASYDE1

Paper: PMC4115229
